Paper: PMC7262912
Gene lists read by software from the paper's tables and supplementary files (Rummagene). Names were converted to human gene symbols, whatever the organism studied; row order is not kept.

Column: FEB4-10-1056-s002.xlsx-Table_S3-Unnamed_3
Caption: and conditions of the cell lines used in this study are shown in Table **S1**  Table S1. Cell culture. Table S2. List of DNA microarray data. Table S3. Comprehensive expression analysis and comparison between rBC2LCN‐positive and rBC2LCN‐negative cell lines (P ≤ 0.05, FC ≥ 2). Table S4. Comprehensive expression analysis and comparison between rBC2LCN‐positive and rBC2LCN‐negative cell lines (P ≤ 0.05, FC ≤ 2). Table S5. Expression of rBC2LCN‐related genes. Table S6. Expression of breast cancer type‐related genes. Table S7. GO enrichment analysis of upregulated genes in rBC2LCN‐positive breast carcinoma cell lines. Table S8. GO enrichment analysis of downregulated genes in rBC2LCN‐positive breast carcinoma cell lines. Table S9. Cancer‐related GO terms detected in the GO enrichment analysis. Table S10. Expressions of epithelial and mesenchymal marker genes. Table S11. Information on human breast carcinoma tissue microarray  Click here for additional data file
Genes (1591): AAGAB, AARS1, ABAT, ABCA12, ABCA2, ABCA3, ABCA5, ABCB4, ABCC5, ABHD11, ACAD10, ACAD9, ACADSB, ACER2, ACOT4, ACP3, ACTL10, ACTL8, ACTRT3, ADAD2, ADAM22, ADAP1, ADCY6, ADGRV1, ADHFE1, ADM2, ADPRH, ADRA2A, AFG2B, AGR2, AGR3, AIF1L, AIFM3, AK9, AKNA, AKTIP, ALDH3B2, ALDH4A1, ALDH5A1, ALDH6A1, ALDOC, ALG10, ALG10B, ALG11, ALOX15, ALPK3, AMACR, AMBP, AMBRA1, AMDHD2, AMFR, AMOT, AMZ1, ANGPTL4, ANK3, ANKEF1, ANKRD13D, ANKRD18A, ANKRD2, ANKRD34A, ANKRD42, ANO9, ANP32A, ANXA9, AOC1, AP1G2, AP3M1, AP4S1, APC, APEH, APOD, APRT, AR, ARF3, ARFGEF1, ARFGEF3, ARHGAP44, ARHGAP8, ARHGEF16, ARHGEF19, ARHGEF35, ARHGEF5, ARHGEF9, ARID3A, ARID4A, ARL15, ARMCX3, ARRDC1, ARSG, ASB16, ASB7, ASCL2, ASTL, ASTN2, ATG101, ATMIN, ATOSA, ATP23, ATP2C2, ATP6AP1, ATPAF2, ATPSCKMT, ATXN7L3B, AUTS2, AVIL, AVL9, B3GALT4, B4GALT4, BAHD1, BAIAP3, BAMBI, BARX2, BBS4, BCAM, BCAS1, BCDIN3D, BCKDHA, BCL7A, BCL9, BFSP2, BICDL1, BICDL2, BIRC7, BLNK, BLOC1S3, BLVRA, BLVRB, BNIPL, BOLA1, BPIFB1, BRF1, BRI3BP, BRMS1, BRWD1, BSCL2, BSPRY, BZW2, C10orf95, C11orf52, C11orf87, C12orf42, C1orf210, C1orf226, C1orf56, C21orf58, C2orf15, C2orf81, C5AR2, C8G, C9orf152, C9orf43, CA12, CAB39L, CABYR, CACFD1, CACNA1D, CACNA1I, CACNB3, CACNG1, CACNG4, CACNG6, CADM1, CALCR, CAMK2B, CAMKMT, CAMP, CAMSAP3, CAPN1, CAPN13, CAPN8, CAPN9, CARD14, CARD9, CARMIL1, CASKIN2, CASP7, CASZ1, CATSPER2, CBFA2T3, CBR1, CC2D1A, CCDC121, CCDC125, CCDC127, CCDC148, CCDC149, CCDC159, CCDC170, CCDC183, CCDC191, CCDC192, CCDC24, CCDC47, CCDC6, CCDC7, CCDC85A, CCM2L, CCN5, CCNL2, CCNT1, CCR7, CCS, CCSER1, CD164L2, CD24, CD2BP2, CD47, CDC42BPG, CDC42SE1, CDC50B, CDH1, CDH3, CDK10, CDS1, CDT1, CDV3, CDYL2, CEACAM6, CEACAM7, CELF3, CELSR1, CELSR2, CEP120, CFAP119, CFAP144, CFAP206, CFAP276, CFAP44, CFAP74, CGN, CHDH, CHEK2, CHFR, CHLSN, CHMP1A, CHMP4A, CHMP4C, CHRM1, CHRNA3, CHRNA5, CHST1, CIAO3, CIART, CIPC, CIRBP, CITED4, CKMT1A, CLDN3, CLDN7, CLEC18B, CLEC18C, CLEC3A, CLMN, CLN3, CLN8, CLPSL1, CLPSL2, CLPTM1, CLPTM1L, CLSTN2, CLSTN3, CLU, CMC2, CMYA5, CNNM2, CNNM4, CNPPD1, CNTNAP2, COBL, COG4, COG7, COG8, COIL, COL4A5, COL4A6, COMTD1, COPZ1, COQ4, COQ5, COQ8B, CORO1B, COX15, COX4I1, CPEB3, CPLX1, CPLX3, CPT1A, CPT2, CPXM2, CRABP2, CRB3, CREB3L4, CREBZF, CRISP2, CRY2, CSAD, CSTA, CTAGE4, CTPS2, CTSD, CWF19L1, CXCL12, CXorf49B, CYB561, CYBC1, CYFIP2, CYP2B6, CYP2F1, CYP2J2, CYP4B1, DACH1, DAPK2, DARS2, DAZAP2, DBNDD1, DCAF11, DCDC2, DCP2, DCPH1, DCTN5, DCTPP1, DCUN1D1, DDB2, DDI2, DDR1, DECR2, DEGS2, DENND6B, DEPDC5, DGKA, DGKH, DGKZ, DHDH, DHFR, DHFR2, DHODH, DHRS13, DHTKD1, DIDO1, DIPK2A, DISP3, DLG3, DLG5, DLX3, DMKN, DMXL2, DNAJA4, DNAJB2, DNAJC22, DNAJC5, DNASE1, DNASE1L2, DNASE2, DNM1L, DOCK8, DOK7, DORIP1, DPAGT1, DPH6, DRC10, DRC12, DRC4, DSC2, DSCAM, DSP, DTNA, DTWD2, DUSP16, DYNC2I2, DYNLL2, DYNLRB2, DYNLT2B, E2F2, EAF1, EAF2, EAPP, EARS2, ECE2, ECI1, EDA, EEF1A2, EFCAB11, EFCAB13, EFCAB3, EFNA1, EFNA3, EFNA4, EGLN2, EHMT1, EIF2AK1, EIF3C, EIF4B, ELAPOR1, ELF3, ELF5, ELL3, ELMO3, ELMOD2, ELOVL7, EMC10, EMC9, EME2, EMP2, ENDOG, ENKD1, ENPP5, ENSA, ENTPD2, EPB41L5, EPCAM, EPHA1, EPHA10, EPHA4, EPHA8, EPN3, EPPK1, EPS8L1, ERBB2, ERBB3, ERBB4, ERG28, ERI2, ERICH4, ERICH6, ERMP1, ERN1, ERP27, ESPL1, ESPN, ESR1, ESRP1, ESRP2, ETFA, ETFB, ETNK1, EXD2, EXOC3, EXOC6, EXOC7, F11R, F7, FA2H, FAAH, FAAH2, FAHD1, FAM110A, FAM110C, FAM117A, FAM151B, FAM174B, FAM219B, FAM222A, FAM241B, FAM47E, FANCA, FANCD2, FANCF, FANCI, FANCM, FBRS, FBXL15, FBXL17, FBXL22, FBXO15, FBXO22, FBXO3, FBXO31, FBXW4, FCSK, FDXR, FGD3, FGD4, FGD5, FGF12, FGFR2, FGFR3, FITM2, FKBP10, FKBP3, FKBP4, FLAD1, FLVCR1, FMO4, FMO5, FOXA1, FPGT, FRAT1, FRAT2, FREY1, FUT1, FUT3, FXYD3, FXYD6, FYB2, FYTTD1, FZD3, GAB1, GABPB1, GABPB2, GABRD, GADD45G, GALK2, GALNS, GAN, GARIN1B, GATA2, GATA3, GCH1, GCHFR, GCSH, GDPGP1, GET4, GFER, GFM1, GFOD2, GGACT, GGCT, GIN1, GINS2, GJD3, GLB1L2, GLCCI1, GLE1, GLOD5, GLS2, GMIP, GNAS, GNGT1, GNMT, GNPTAB, GOLGA7B, GOLGB1, GOLT1A, GPC3, GPC4, GPD1L, GPHA2, GPHRB, GPR157, GPR160, GPR37L1, GPT, GRB14, GRB7, GREB1, GRHL1, GRHL2, GRHL3, GRIK3, GRK2, GRTP1, GSE1, GSTM1, GSTM3, GSTO2, GTF2IRD2B, GTF3C1, GYG1, H1-10, H1-3, H2AC12, H2AC14, H2AC15, H2AC17, H2AC19, H2AC21, H2AC4, H2AC7, H2AC8, H2AJ, H2BC12, H2BC13, H2BC14, H2BC17, H2BC18, H2BC21, H2BC26, H2BC3, H2BC5, H2BC9, H3C10, H4C4, HACD2, HAGHL, HARBI1, HCAR1, HDAC11, HDDC3, HDHD3, HGD, HHIPL1, HIBCH, HID1, HIF1AN, HILPDA, HIRIP3, HLA-DQB1, HLA-DQB2, HLA-DRB5, HLTF, HMBOX1, HMCES, HMGB3, HNF1A, HNRNPA1, HOGA1, HOMER2, HOOK1, HOOK2, HOXB2, HPN, HSBP1, HSD17B10, HSD17B4, HSDL1, HSF4, HSH2D, HSPB8, HTATIP2, HYKK, ICA1, ICAM3, IDE, IDH2, IFNA4, IFT122, IFT46, IGF1R, IGFALS, IGFBP2, IGFBP5, IGSF1, IGSF23, IGSF3, IGSF5, IGSF9, IGSF9B, IKZF2, IL17C, IL17RB, IL9R, ILDR1, INAVA, INHBB, INO80B, INPP4B, INPP5D, INPP5J, INTS6L, IPMK, IPO4, IQCC, IQCE, IQCH, IRF2BPL, IRF6, IRX3, IRX4, IRX5, ITFG2, ITGA2B, ITGB6, ITGB7, ITPK1, ITPKC, ITPRID1, JDP2, JMJD7, JMJD8, JMY, JPH1, JUP, KATNIP, KBTBD7, KBTBD8, KCNF1, KCNH1, KCNJ11, KCNK2, KCNK5, KCNK6, KCNMA1, KCNMB3, KCNN2, KCTD3, KDF1, KDM2A, KDM2B, KDM4C, KDM5B, KDM7A, KIAA0040, KIAA0513, KICS2, KIF12, KIF16B, KIF19, KIF21A, KIF22, KIF9, KIFC2, KITLG, KLF9, KLHDC4, KLHL11, KLHL13, KLHL25, KLHL28, KLHL31, KLHL35, KLHL36, KLK8, KLLN, KLRG2, KMT5B, KMT5C, KNOP1, KRT13, KRT16, KRT18, KRT20, KRT23, KRT24, KRT32, KRT37, KRT4, KRT8, KRTAP3-1, KRTAP4-8, KSR2, KYNU, L2HGDH, LAD1, LARGE1, LCMT1, LDB1, LDHD, LEKR1, LEMD3, LEO1, LGALS8, LHPP, LIN7B, LINGO3, LINS1, LLGL2, LMBRD2, LMCD1, LMF1, LMTK3, LMX1B, LNX1, LNX2, LOC101927345, LONRF2, LPAR6, LRATD2, LRBA, LRFN2, LRG1, LRIG1, LRP10, LRP11, LRRC26, LRRC28, LRRC56, LRRC75B, LRRC8B, LRRCC1, LRRN2, LRSAM1, LRTOMT, LSG1, LSR, LUC7L3, LYPD3, MACC1, MACROD1, MACROD2, MAGEF1, MAL2, MAML3, MAN1A2, MAN1B1, MANEAL, MANSC1, MAP3K1, MAP3K9, MAP7, MAPK15, MAPK3, MAPT, MARK2, MARVELD2, MARVELD3, MB, MB21D2, MBD4, MBOAT1, MBTPS1, MC1R, MCCC2, MCEE, MCM2, MCM3AP, MCRIP2, MDGA2, MDM2, MECOM, MED13L, METTL1, MFAP3L, MGAT4A, MGAT5, MGMT, MGP, MIA2, MICALL2, MIDEAS, MIER3, MINDY1, MISO1, MISP, MKS1, MLPH, MLXIPL, MLYCD, MMEL1, MMP15, MNX1, MON1B, MON2, MPP7, MPPED2, MPZL2, MPZL3, MREG, MRM2, MRPL41, MRPL43, MRPL46, MRPS11, MRPS34, MSI2, MSMB, MSRB1, MSX2, MT-ND6, MTHFD2, MTHFSD, MTMR1, MTSS1, MTUS1, MTX3, MUC1, MUCL1, MVD, MXD4, MYB, MYBL2, MYCL, MYEF2, MYNN, MYO1D, MYO5B, MYO5C, MZB1, N4BP2L2, NAA60, NAAA, NAGA, NALF2, NARS2, NBEAL1, NBEAL2, NCAM2, NCKAP5, NCOA4, NDST4, NDUFA10, NEBL, NECTIN4, NEO1, NEU4, NFATC1, NGRN, NHERF1, NHLRC1, NHLRC3, NHSL1, NHSL3, NINJ1, NKPD1, NMD3, NME3, NMRAL1, NOL3, NOMO1, NOP53, NOTCH2, NOXO1, NPDC1, NPEPL1, NPEPPS, NPY1R, NR2E3, NR6A1, NSMCE1, NUBP2, NUDT12, NUDT17, NUDT18, NUDT21, NUDT7, NUDT8, NUP210, NXPH3, NYNRIN, OAS3, OAZ3, OCLN, OGFOD2, OLFM1, ONECUT1, OR4D6, OR5M11, OR7C2, OR7G1, OR8A1, ORM2, ORMDL2, OS9, OSTF1, OVOL1, OVOL2, OXR1, P2RX4, P2RY6, P3H4, P4HTM, PA2G4, PAAF1, PABPN1L, PACSIN1, PACSIN3, PADI2, PADI3, PADI6, PAGR1, PAIP2B, PALM3, PAQR4, PARD6B, PARVB, PASK, PATE3, PATJ, PATZ1, PAX9, PBLD, PBX1, PCBD2, PCCB, PCDHB16, PCDHB2, PCDHB8, PCF11, PCK2, PCP2, PCP4, PCP4L1, PCSK6, PDCD4, PDCD6, PDE4D, PDGFB, PDRG1, PDXDC1, PDZD7, PDZK1, PDZRN3, PER1, PER2, PERM1, PEX11A, PEX11B, PEX13, PEX16, PFKL, PGLYRP2, PGP, PGR, PHC3, PHEX, PHF12, PHKG2, PHLDA3, PHLDB3, PIAS3, PIAS4, PIERCE1, PIEZO1, PIGM, PIGQ, PIGS, PIK3C2B, PIP4K2C, PISD, PKD1L2, PKMYT1, PKP1, PKP3, PLA2G10, PLA2G4F, PLAAT2, PLCB1, PLCB4, PLCH1, PLEKHB1, PLEKHF2, PLEKHG3, PLEKHG6, PLEKHH1, PLEKHH3, PLIN4, PLIN5, PLXNB1, PMEL, PMVK, POF1B, POLA2, POLE, POLL, POLR2H, POTED, POTEM, POU2F3, PPCDC, PPFIA3, PPIP5K1, PPM1L, PPP1R13B, PPP1R16A, PPP1R2, PPP1R37, PPP1R3D, PPP2R2C, PPP2R5A, PRDM15, PREX1, PRKAB2, PRKCH, PRKD2, PRLR, PRMT7, PROCA1, PROM2, PRORP, PROSER1, PRR13, PRR14, PRR15, PRR15L, PRR36, PRR5-ARHGAP8, PRRG2, PRRT3, PRSS22, PRSS8, PRUNE1, PSD4, PSMD7, PTBP3, PTGER3, PTGES2, PTGR2, PTPA, PTPN6, PTPRF, PUS1, PWWP2B, PWWP3B, PXMP4, PYCR3, PYM1, PYROXD1, QRFP, R3HCC1L, RAB11A, RAB13, RAB14, RAB15, RAB17, RAB19, RAB1B, RAB25, RAB26, RAB30, RAB37, RAB3D, RAB3IP, RAB40C, RAB6D, RABEP2, RABGAP1L, RAD23B, RADIL, RALGAPA1, RALGPS1, RAMAC, RANBP10, RAP1GAP2, RAPGEFL1, RARA, RARG, RASAL1, RASEF, RASGRP1, RBBP5, RBBP8NL, RBL2, RBM14, RBM15, RBM47, RBMX2, RDH16, REEP6, REM2, RERG, RETREG1, RFC3, RFX5, RGL2, RHBDF1, RHBG, RHCG, RHOB, RHOD, RHOH, RHOV, RHPN1, RIBC1, RIBC2, RIMKLA, RIMS4, RIPOR3, RLN1, RLN2, RMI2, RMND1, RMND5B, RND1, RNF13, RNF168, RNF208, RNF39, RNF40, RNF6, RNFT2, RORC, RPL13, RPS29, RPS6KA5, RPS6KB2, RPS6KL1, RREB1, RRM2B, RRN3, RSKR, RSL1D1, RSPH1, RTN3, RUBCN, RUNDC1, RUSC1, RXRA, S100A8, S100A9, S100P, SACK1B, SACK1F, SACK1H, SAPCD2, SAR1B, SAXO6, SBK1, SCAI, SCAMP5, SCARB1, SCIN, SCNN1B, SCUBE2, SCX, SCYL2, SCYL3, SDHA, SEC16A, SEC22A, SEC24A, SELENBP1, SELENOT, SELENOW, SEMA3F, SEMA4A, SENP8, SEPHS2, SEPSECS, SERF1B, SERHL2, SERTAD3, SETD1B, SETD3, SETD6, SETD9, SETDB1, SETMAR, SF3B4, SFMBT2, SFTPD, SFXN2, SGF29, SGK3, SH3GLB2, SH3YL1, SHANK2, SHKBP1, SHMT1, SHTN1, SIAH2, SIDT1, SIGIRR, SKIL, SLC10A2, SLC11A2, SLC12A7, SLC13A3, SLC16A14, SLC1A2, SLC22A5, SLC24A3, SLC25A15, SLC25A19, SLC25A21, SLC25A39, SLC25A48, SLC27A2, SLC27A4, SLC27A5, SLC29A2, SLC2A8, SLC33A2, SLC35A1, SLC35C1, SLC35D4, SLC35E3, SLC37A1, SLC39A11, SLC39A9, SLC3A2, SLC44A1, SLC46A3, SLC4A1, SLC4A8, SLC50A1, SLC52A3, SLC5A6, SLC61A1, SLC66A3, SLC6A14, SLC7A8, SLC9A2, SLC9B1, SLITRK4, SLURP1, SMARCD2, SMIM14, SMIM22, SMIM5, SMN1, SMN2, SMPD2, SMPDL3B, SMUG1, SNAI3, SNRNP25, SNRNP35, SNX10, SNX11, SNX13, SNX27, SNX29, SORBS1, SOWAHB, SOX13, SOX2, SP6, SPACA4, SPATA2L, SPATA33, SPDEF, SPEF2, SPG7, SPINT1, SPMIP5, SPOUT1, SPRR1A, SPRYD3, SPRYD4, SPTBN2, SPTBN4, SPTLC2, SPTSSB, SRSF5, SRSF6, SSBP2, SSH3, ST14, ST3GAL4, ST6GALNAC2, STAG3, STAP2, STARD10, STARD13, STC2, STEAP4, STH, STRBP, STRC, STX19, STXBP4, SUDS3, SUFU, SULT1A2, SULT1A4, SULT2B1, SUMF1, SUOX, SUSD6, SWSAP1, SYDE2, SYK, SYNE2, SYNE4, SYNGR2, SYNJ2BP, SYT12, SYT13, SYT7, SYT8, SYTL1, TAF1C, TBC1D1, TBC1D30, TBCK, TBL3, TCAF2, TCF25, TDG, TDRD5, TDRKH, TEKT5, TELO2, TEP1, TESC, TESK2, TESMIN, TEX14, TEX19, TFAP2A, TFAP2C, TFF3, THAP11, THEM4, THEM6, THNSL2, THSD4, TICRR, TIGD3, TIMELESS, TJP3, TKFC, TLE3, TLR5, TM7SF2, TM7SF3, TMBIM4, TMBIM6, TMC4, TMED3, TMEM106C, TMEM120B, TMEM125, TMEM132A, TMEM134, TMEM184A, TMEM191B, TMEM205, TMEM229B, TMEM254, TMEM268, TMEM270, TMEM61, TMEM68, TMEM79, TMEM97, TMPRSS13, TMPRSS2, TMTC3, TNFRSF10C, TNFRSF18, TNK1, TNNI2, TNNT2, TNRC18, TOB1, TOM1L1, TOR2A, TOR3A, TP53I11, TP53I13, TPBG, TPD52L1, TPH2, TPRN, TRAF2, TRAF3IP2, TRAF4, TRAP1, TRAPPC13, TRAPPC2L, TRAPPC6A, TRAPPC9, TRARG1, TRH, TRIB3, TRIL, TRIM59, TRIP13, TRNT1, TRPM4, TRPS1, TRPT1, TRPV4, TRUB2, TSEN2, TSEN54, TSFM, TSPAN13, TSPAN15, TSPAN31, TSPAN33, TSPEAR, TSPYL1, TSPYL2, TTBK1, TTC23, TTC39A, TTC6, TTC9C, TUT1, TXNDC11, TXNL4B, UBE2I, UBFD1, UBL3, UBL4A, UBTF, UFM1, ULBP1, ULK1, ULK3, UNC119, UNC119B, UNC13B, UNC45A, UPK2, UQCC4, USF3, USP10, USP18, USP30, USP32, USP43, USPL1, UTP14C, VAMP5, VAX2, VKORC1, VMO1, VPS37C, VPS51, VPS53, VPS72, VTCN1, VTI1B, VWA8, VXN, WBP1L, WDR55, WDR59, WDR5B, WDR73, WFS1, WHRN, WNT4, WWOX, WWP2, XBP1, XKRX, XPNPEP3, XRCC1, XRRA1, XYLT1, XYLT2, YBX2, ZBTB42, ZBTB6, ZBTB7A, ZC3H18, ZDHHC11, ZDHHC12, ZDHHC20, ZDHHC21, ZDHHC23, ZDHHC24, ZFPM1, ZFYVE21, ZFYVE27, ZG16, ZG16B, ZIC3, ZMAT1, ZMAT4, ZNF10, ZNF107, ZNF134, ZNF140, ZNF16, ZNF165, ZNF174, ZNF19, ZNF213, ZNF217, ZNF233, ZNF235, ZNF239, ZNF248, ZNF254, ZNF276, ZNF296, ZNF33A, ZNF350, ZNF385C, ZNF397, ZNF408, ZNF442, ZNF473, ZNF48, ZNF497, ZNF518A, ZNF552, ZNF57, ZNF589, ZNF595, ZNF597, ZNF641, ZNF652, ZNF664, ZNF687, ZNF703, ZNF718, ZNF747, ZNF750, ZNF75A, ZNF764, ZNF765, ZNF766, ZNF768, ZNF77, ZNF772, ZNF774, ZNF778, ZNF780A, ZNF782, ZNF79, ZNF799, ZNF823, ZNG1E, ZNHIT2, ZP3, ZYG11A

Column: FEB4-10-1056-s002.xlsx-Table_S4-Unnamed_3
Genes (1732): AAK1, ABCA1, ABCC3, ABCC4, ABI2, ABI3BP, ABTB1, ACADL, ACOT12, ACOT9, ACSL4, ACVR1, ADAM12, ADAM19, ADAMTS1, ADAMTS15, ADAMTS16, ADAMTS3, ADAMTS6, ADAMTS7, ADAMTSL1, ADAMTSL4, ADCY3, ADCY4, ADD2, ADD3, ADGRB3, ADGRF5, ADGRG2, ADGRL2, ADGRL4, ADORA2B, ADPRM, ADRA1B, ADRB2, ADSL, ADTRP, AFAP1, AFAP1L1, AFF2, AFM, AFP, AGAP3, AGPAT4, AGPS, AIDA, AIF1, AJAP1, AK2, AK5, AKAP12, AKAP19, AKAP7, AKR1B1, AKR1B10, AKR1B15, AKR1C3, AKT3, ALB, ALDH1A1, ALDH1A2, ALDH2, ALKAL1, ALKAL2, ALX4, AMDHD1, AMOTL1, AMY1C, ANGEL2, ANGPTL5, ANK1, ANK2, ANKH, ANKRD28, ANKRD29, ANKRD33B, ANKRD36, ANKRD65, ANKRD7, ANO7, ANOS1, ANTXR1, ANTXR2, ANXA1, ANXA10, ANXA2, ANXA5, AOAH, AOC3, AOPEP, AP1S2, AP2A2, APBA2, APBA3, APBB1, APCDD1L, APOBEC3C, APOBEC3F, APOC1, APOH, APOL3, APOL6, AQP9, ARAP3, ARF4, ARFGAP3, ARHGAP20, ARHGAP21, ARHGAP22, ARHGAP23, ARHGAP24, ARHGAP25, ARHGAP26, ARHGAP31, ARHGAP42, ARHGAP6, ARHGAP9, ARHGEF12, ARHGEF28, ARHGEF3, ARHGEF33, ARHGEF4, ARHGEF40, ARIH2, ARL2, ARL2BP, ARL4C, ARL9, ARMCX4, ARMH4, ARNT2, ARSI, ARSJ, ARSL, ASAP1, ASB10, ASB2, ASB9, ASIC3, ASPA, ASPH, ASPHD2, ATG5, ATL1, ATOSB, ATP10D, ATP2A2, ATP2B2, ATP2B4, ATP6V1G3, ATP7A, ATP8B3, AXL, AZIN2, B3GALT1, B3GAT1, B3GNT5, B4GALT5, BACH2, BANF2, BARX1, BATF3, BBIP1, BCAP29, BCAT1, BCL11A, BDNF, BEAN1, BEND6, BEND7, BET1, BET1L, BHLHE41, BICC1, BICD2, BIN1, BLK, BMP2K, BMP4, BNC2, BPI, BRI3, BRWD3, BST1, BTBD19, BTG3, BTN3A1, BTN3A2, BTNL2, C11orf58, C11orf86, C11orf91, C11orf96, C1QL2, C1R, C1S, C2, C2CD4B, C3orf80, C4orf46, C6, C7orf33, C7orf57, C8orf89, C9orf153, CA6, CA9, CAAP1, CACNA1G, CACNA2D1, CACNA2D3, CALCRL, CALD1, CALHM3, CALHM5, CALHM6, CALU, CAMK2D, CAMK4, CAP1, CAPG, CARD10, CARD6, CARS2, CASP10, CASP3, CASP4, CASP5, CASP8, CAST, CATSPERE, CATSPERT, CAV1, CAV2, CAV3, CAVIN1, CAVIN3, CAVIN4, CBFB, CBLB, CBR3, CC2D2A, CCBE1, CCDC107, CCDC136, CCDC146, CCDC169, CCDC180, CCDC190, CCDC3, CCDC68, CCDC71L, CCDC8, CCDC80, CCDC82, CCDC88A, CCDC9B, CCL26, CCL7, CCN2, CCNA1, CCNJL, CD163L1, CD200, CD274, CD44, CD52, CD68, CD8A, CD96, CD99, CDC14B, CDC14C, CDCA7, CDH11, CDH13, CDHR1, CDHR3, CDK14, CDK15, CDK6, CDKL1, CDKN1C, CDON, CEACAM1, CELF3, CEMIP, CENPV, CEP112, CEP170, CEP85L, CFAP46, CFAP57, CFH, CFHR3, CFI, CFL2, CGNL1, CH25H, CHIC2, CHN2, CHRDL2, CHRFAM7A, CHRNA1, CHRNA7, CHRNA9, CHRNB1, CHST2, CHST3, CHST7, CHSY3, CIBAR1, CIITA, CKAP2L, CKAP4, CKLF, CLCN4, CLCN6, CLDN11, CLDN2, CLDN20, CLDN23, CLDND1, CLEC3B, CLIC5, CLIP2, CLIP4, CLMP, CLOCK, CLTRN, CLUL1, CMKLR1, CMKLR2, CMTM3, CNIH3, CNOT4, CNTNAP1, CNTNAP3, CNTNAP3B, COL15A1, COL16A1, COL19A1, COL1A2, COL25A1, COL4A1, COL4A2, COL4A4, COL5A1, COL6A1, COL6A2, COL6A3, COL7A1, COL8A1, COL8A2, COLGALT1, COLGALT2, CORO2A, COX18, CPA1, CPA4, CPLANE1, CPNE2, CPNE5, CPNE8, CPS1, CPVL, CPZ, CREBRF, CRHBP, CRIM1, CRLF2, CRTAP, CRYBA4, CSF1, CSF1R, CSF2, CSGALNACT1, CSPG4, CSRP2, CTDSPL, CTIF, CTNNAL1, CTNNBIP1, CTSB, CTSC, CTSS, CTSW, CTTNBP2NL, CUBN, CUL1, CUL4B, CUTA, CX3CL1, CXCL1, CXCL2, CXCL3, CXCL8, CXorf38, CXorf58, CYB5B, CYB5R4, CYP11A1, CYP27A1, CYP2U1, CYP46A1, CYTH3, CYTH4, DAAM2, DAB2, DCAF8L2, DCBLD1, DCBLD2, DCHS2, DCLK2, DCN, DCTD, DDAH1, DDIT3, DDIT4L, DDX60, DDX60L, DEAF1, DEFB135, DENND2A, DENND2B, DENND5A, DENND6A, DEPP1, DESI2, DHRS9, DHRSX, DIPK1A, DIRAS3, DISC1, DKK2, DLK2, DNAH1, DNAH12, DNAJB4, DNAJB5, DNAJC18, DNAJC25, DNER, DNM3, DNMT3A, DOCK2, DOCK7, DOCK9, DONSON, DPH3, DPPA4, DPY19L1, DPYD, DPYSL2, DPYSL5, DRC11, DSC3, DSE, DSEL, DST, DUSP10, DVL2, DYNLT4, DYRK3, DYSF, EBF3, EBF4, EBI3, ECM2, ECPAS, EDIL3, EFCAB5, EFEMP2, EFHB, EFNB1, EFNB2, EGFR, EGR1, EHBP1, EHD2, EIF1AX, EIF2AK2, EIF3F, EIF4E2, EIF5A2, ELAVL2, ELAVL3, ELFN2, ELK3, ELL2, ELMOD1, EMILIN2, EML4, EMP3, ENC1, ENOX1, EOGT, EPB41L2, EPDR1, EPHA2, EPHA3, EPHB2, EPHX4, ERBIN, ERICH2, ERMARD, ETS1, ETV1, ETV4, ETV5, EVA1A, EVC, EVI2A, EVI2B, EVI5, EVI5L, EXOC3L4, EXOG, EXOSC10, EXT1, EXTL2, EYA4, EYS, F2R, F2RL2, FAAP20, FABP3, FABP7, FAM107A, FAM114A1, FAM133A, FAM135A, FAM171A1, FAM228B, FAM89A, FAM90A1, FAM9B, FAT3, FAT4, FBLIM1, FBXL13, FBXO30, FBXO43, FBXO48, FBXW10B, FCGR2A, FCRLA, FDX1, FER, FERMT2, FEZ2, FGD6, FGF1, FGF2, FGF20, FGFR1, FHAD1, FHL3, FHOD3, FKBP7, FKBP9, FLI1, FLNC, FLT3LG, FMN1, FMNL1, FMNL2, FMNL3, FN1, FNBP1, FNDC1, FNDC4, FNIP2, FOSL1, FOXC2, FOXF2, FOXL1, FOXL2, FOXN3, FOXP4, FPR1, FRMD6, FRS3, FRY, FSCN1, FSD1L, FST, FSTL5, FTSJ1, FUNDC2, FURIN, FYN, FZD1, FZD7, G0S2, GAB3, GABRA1, GABRE, GABRR1, GABRR2, GAD1, GADD45A, GALNT12, GALNT2, GANC, GAREM2, GARRE1, GAS7, GBGT1, GBP1, GBP3, GBP4, GBX1, GCG, GCNT2, GCNT4, GDNF, GEM, GFPT2, GGT5, GH2, GIMAP1, GJA1, GJA3, GJC2, GKN1, GLI2, GLIPR1, GLIPR2, GLIS3, GLRX, GLS, GLT1D1, GNA12, GNAI1, GNAI2, GNAO1, GNE, GNG10, GNG12, GNG2, GNL1, GOLGA6L6, GPCPD1, GPM6A, GPR135, GPR155, GPR161, GPR174, GPR4, GPX1, GPX7, GRIA2, GRIK2, GRK5, GSDME, GSPT2, GSTA4, GSTP1, GTF2H5, GUCY1B1, GXYLT2, H2AZ2, H2BW2, HACD1, HAND1, HAND2, HAPLN3, HAS2, HAUS6, HBEGF, HCN1, HDAC8, HDAC9, HECW1, HERC5, HFM1, HIC1, HIF3A, HIP1R, HIVEP3, HKDC1, HLA-A, HLA-DOA, HLA-DPA1, HLA-DPB1, HLA-E, HLA-F, HLA-G, HLX, HMGA2, HMGN4, HMOX1, HNF4G, HNMT, HNRNPA3, HNRNPC, HNRNPU, HOXA13, HOXA9, HOXD1, HOXD3, HOXD9, HPR, HPSE, HRH1, HRH3, HS3ST3B1, HS3ST5, HSD11B1, HSD17B11, HSD17B3, HSF2, HSPA5, HTR1D, HTR1F, HTR2A, HTR3C, HTRA1, HYDIN, ICAM1, ICAM5, IDO2, IFFO1, IFI16, IFIT1, IFIT1B, IFIT2, IFIT3, IFIT5, IFNGR2, IFT52, IFT57, IGDCC4, IGF2BP2, IGF2BP3, IGFBP6, IGFBP7, IGFBPL1, IGFL4, IHH, IHO1, IKBIP, IKZF3, IL11, IL13, IL13RA2, IL15, IL17RD, IL18R1, IL1R2, IL31RA, IL32, IL40, IL6, IL7, IL7R, ILDR2, IMPA1, ING3, INMT, INPP1, INVS, IPO5, IQSEC3, IRAG1, IRAK2, IRAK3, IRF1, IRF4, IRGM, IRX1, ITGA1, ITGA3, ITGB2, ITGB3, ITGBL1, ITM2C, ITPKA, ITSN1, IZUMO2, JAG1, JCAD, JRK, JUN, KATNAL1, KCMF1, KCNA6, KCNE1, KCNE5, KCNIP3, KCNN1, KCNT2, KCNV1, KCTD12, KDR, KDSR, KERA, KHDC3L, KIAA0408, KIAA1549, KIF17, KIF1B, KIF25, KIF3C, KIRREL1, KIT, KL, KLF12, KLF2, KLF6, KLHL15, KLHL23, KLHL29, KLHL3, KLHL5, KLRC1, KLRC3, KLRC4, KLRF1, KRTAP16-1, LAIR1, LAMA2, LAMB1, LAMB3, LAMC1, LAMP2, LAPTM5, LARP6, LAYN, LBH, LBR, LDHB, LDHC, LECT2, LETM2, LGALS1, LGALS12, LGALS3BP, LGALS9, LGALS9C, LGI2, LHFPL2, LHFPL4, LHX6, LIFR, LILRA6, LILRB3, LIMK1, LIMS2, LIPG, LIX1L, LOC100129098, LOC100653133, LOC728392, LONRF3, LOX, LOXL2, LPA, LPAR3, LPAR5, LPIN1, LRCH2, LRIG2, LRIT3, LRP12, LRPPRC, LRRC36, LRRC39, LRRC3B, LRRC55, LRRC7, LRRC8C, LRRFIP2, LRRK1, LSM6, LTB, LTBP2, LUZP1, LY6G5B, LY6K, LY96, LYN, LYST, LZTFL1, LZTS1, MACF1, MAD2L2, MAFF, MAFG, MAGEA10, MAGEA11, MAGEA9, MAGEC1, MALT1, MAML2, MAMLD1, MAMSTR, MAP1B, MAP1LC3A, MAP1LC3C, MAP3K15, MAP3K20, MAP3K7CL, MAP4, MAP4K4, MAP6, MAP7D1, MARCKS, MARCO, MATN2, MBNL2, MBOAT2, MCAM, MDFI, MDGA1, ME3, MED14, MED30, MED31, MEF2C, MEF2D, MEI1, MEIOC, MELTF, MEOX1, MERTK, METTL9, MFGE8, MFSD12, MFSD2A, MIA2, MICAL1, MICOS13, MICU3, MIGA1, MIMS1, MITF, MKLN1, MLANA, MMD, MMP14, MMP24, MMP3, MOV10L1, MOXD1, MPC1, MPP1, MPP4, MPRIP, MPZL1, MRC2, MROH8, MSANTD3, MSANTD3-TMEFF1, MSL3, MSN, MSR1, MT1A, MT1B, MT1E, MT1HL1, MT1M, MT1X, MT2A, MTCL3, MTHFD2L, MUSTN1, MX2, MXRA5, MXRA7, MYH10, MYH3, MYH7, MYL3, MYLK, MYLK4, MYO10, MYO1E, MYO7B, MYOM2, MYRF, NAA38, NAALAD2, NACAD, NALCN, NAP1L5, NAT16, NAV1, NAV2, NAV3, NCOA7, NCS1, NDC80, NDST3, NDUFA11, NECTIN3, NEMP2, NEU2, NEUROG2, NEXN, NFIX, NGF, NHERF4, NHSL2, NIN, NKAIN2, NKX2-1, NKX3-2, NKX6-1, NLGN1, NLGN4Y, NLRC5, NLRP10, NLRP3, NMI, NMNAT2, NMT2, NNMT, NOTCH4, NPAS2, NPC2, NPY2R, NR0B1, NR1D2, NREP, NRP2, NRROS, NT5E, NTNG1, NTNG2, NUAK1, NUB1, NUDT10, NUP133, NXN, OAF, OBP2A, ODAPH, ODC1, ODF2L, OGN, OLA1, OLFML2A, OLIG2, OMG, OPRK1, OPRPN, OR1C1, OR2D2, OR2L2, OR2L3, OR2L8, OR2W3, OR51E2, OR52B2, OR5D18, OR7C1, OR9G4, OSBPL6, OTUD4, OTULINL, OXR1, P2RX6, P2RY8, P3H1, P3H2, PABIR3, PABPC4L, PABPC5, PAG1, PAGE1, PAGE2, PAGE2B, PALM2AKAP2, PAQR8, PAQR9, PARP12, PARVA, PATE1, PAX3, PBX4, PCID2, PCM1, PCNX2, PCOLCE2, PCSK5, PCYT2, PDCD5, PDCD6IP, PDCL2, PDE11A, PDE2A, PDE4A, PDE4B, PDE7B, PDGFRB, PDHA2, PDLIM3, PDLIM5, PDLIM7, PDP1, PECAM1, PEPD, PGBD1, PGF, PGM2L1, PHACTR3, PHC2, PHF1, PHF10, PHLDA1, PHLDA2, PHYHIPL, PID1, PIGY, PIK3C3, PIK3CD, PIK3CG, PIM1, PIN4, PINK1, PITPNM3, PIWIL2, PKD2, PKIG, PLAA, PLAAT4, PLAC8, PLAG1, PLAT, PLAU, PLAUR, PLB1, PLCD4, PLCL2, PLD1, PLEKHA2, PLEKHG1, PLEKHG4, PLEKHH2, PLEKHM3, PLEKHO1, PLIN2, PLP2, PLSCR4, PLXNA2, PLXNC1, PMAIP1, PML, PMPCB, PNMA2, PNPLA6, PNPT1, POLR1F, POLR2F, POPDC3, PORCN, POSTN, POU4F1, POU4F3, PPARA, PPARD, PPARG, PPIL6, PPM1F, PPP1R18, PPP1R3G, PPP1R42, PPP2R3B, PPP3CC, PPP4R1, PRAC1, PRAMEF12, PRAMEF5, PRDM2, PRDM8, PRICKLE1, PRKCA, PRKCB, PRKD3, PRNP, PROCR, PROS1, PRPS1L1, PRR16, PRR23E, PRR5L, PRRX1, PRSS12, PSMB9, PSMD9, PSMG2, PSMG4, PSORS1C1, PSPH, PSTK, PTCH1, PTER, PTGFR, PTGIR, PTPN12, PTPN20, PTPN22, PTPRB, PTPRC, PTPRD, PTPRG, PTPRH, PTPRM, PTPRN2, PTPRR, PTX3, PURG, PXDC1, PXDN, PXDNL, PYGO1, QDPR, QKI, QRFPR, QTMAN, RAB11FIP2, RAB23, RAB36, RAB39A, RAB3IL1, RAB41, RAB42, RAB8B, RAD21L1, RAI14, RANGRF, RAP2A, RAPGEF2, RAPGEF4, RARRES2, RASA3, RASSF2, RASSF4, RASSF9, RBFOX2, RBFOX3, RBM17, RBM41, RBMS3, RCAN2, RCBTB2, RCN3, RCVRN, RECK, RELB, REP15, RER1, RFESD, RFT1, RFX8, RGCC, RGL1, RGS2, RGS20, RGS4, RGS5, RGS7, RGS9, RHEB, RHEBL1, RHOJ, RICTOR, RIMS2, RIN2, RIN3, RIPOR2, RMDN2, RND3, RNF112, RNF144A, RNF145, RNF157, RNF182, RNF2, RNF207, RNF24, ROBO3, ROBO4, ROCK2, ROR1, RPE65, RPGRIP1L, RPLP2, RPRML, RRAD, RRAGC, RRAGD, RRAS2, RRBP1, RSAD2, RSPO1, RSPO2, RSPO3, RSPO4, RTCA, RTL3, RTP4, RUNX2, RWDD3, RXRG, RYR3, S100A2, S100A3, S100A6, S100B, S1PR1, SAA1, SAA2, SAA4, SAAL1, SAMD3, SAMD5, SAMD9, SAMD9L, SANBR, SAP30L, SAPCD1, SARDH, SAT1, SAT2, SBF2, SBSN, SCG2, SCHIP1, SCLY, SCN1A, SCN2A, SCN3B, SCN5A, SCN9A, SCRG1, SCRT1, SDCBP, SDHAF3, SEC14L1, SEC16B, SEC31A, SELL, SEMA3A, SEMA3D, SERAC1, SERPINB3, SERPINB4, SERPINB7, SERPINE2, SERPINI2, SF3A1, SGCA, SGCB, SGIP1, SGK1, SGTB, SH2B3, SH2D5, SH2D6, SH3BGRL3, SH3BP2, SH3GL2, SH3GLB1, SH3KBP1, SH3PXD2A, SH3RF3, SH3TC2, SHC3, SHISA3, SHISAL1, SHISAL2A, SHOX2, SIAH3, SIK3, SIMC1, SIX2, SIX6, SLA2, SLAIN2, SLC16A4, SLC17A5, SLC1A3, SLC1A7, SLC22A15, SLC22A16, SLC23A2, SLC26A7, SLC28A3, SLC2A12, SLC35B4, SLC35D2, SLC35F3, SLC37A3, SLC39A12, SLC39A13, SLC39A14, SLC43A1, SLC43A3, SLC47A2, SLC5A12, SLC5A3, SLC6A15, SLC6A7, SLC7A7, SLC8A1, SLC9A9, SLCO6A1, SLN, SMAD4, SMCHD1, SMCO1, SMIM12, SMIM17, SMIM29, SMPD1, SMPX, SMS, SMURF2, SNAI2, SNAP91, SNCAIP, SNPH, SNTG1, SNX25, SNX9, SOBP, SOCS2, SOCS3, SOHLH2, SORCS2, SOX18, SP100, SP140, SP5, SPAAR, SPANXB1, SPART, SPATA21, SPATA31A3, SPATS2L, SPDL1, SPDYA, SPMIP11, SPMIP2, SPMIP4, SPMIP8, SPOCK1, SPON2, SPP1, SPRED1, SPRY1, SPRY2, SPRY4, SPTBN1, SRBD1, SRI, SRM, SRPX, SRPX2, SSPN, SSX1, ST18, ST3GAL3, ST3GAL6, STAC, STAMBPL1, STARD9, STAT5A, STIM1, STING1, STK17B, STK31, STMN1, STON1-GTF2A1L, STRADB, STX11, STX2, SUB1, SULT1C2, SULT2A1, SULT4A1, SUMO1, SUN3, SUPT3H, SUSD5, SVBP, SYDE1, SYN2, SYNC, SYNE1, SYNE3, SYNM, SYNPO, SYT11, SYT6, TAF1, TAF1A, TAGLN, TAGLN3, TANGO6, TAP2, TASL, TASOR, TBC1D1, TBC1D25, TBX18, TBX19, TBX20, TCAP, TCN2, TDRD6, TEAD1, TENT5D, TES, TEX10, TEX12, TEX36, TFE3, TFF2, TGFB1I1, TGFB2, TGFBI, TGFBR1, TGFBR2, TGFBR3, THBS2, THEMIS2, TIAM2, TIMP1, TIMP2, TINAG, TIPE3, TJAP1, TLCD4, TLE4, TLL1, TLN1, TLR3, TLR6, TLX1, TM4SF1, TM4SF18, TM4SF19, TMA7, TMCC2, TMCC3, TMEFF2, TMEM130, TMEM140, TMEM151B, TMEM158, TMEM178A, TMEM200B, TMEM217, TMEM230, TMEM232, TMEM237, TMEM240, TMEM244, TMEM248, TMEM255A, TMEM255B, TMEM263, TMEM35B, TMEM39B, TMEM41B, TMEM45A, TMEM50A, TMEM74, TMEM86B, TMPRSS5, TMSB15B, TMX3, TNC, TNFAIP3, TNFRSF10D, TNFRSF1B, TNFRSF21, TNFRSF9, TNFSF4, TNFSF9, TNNT3, TNPO1, TNXB, TOGARAM2, TOX, TOX2, TP53BP2, TPM2, TPP1, TPP2, TPSAB1, TPST1, TPST2, TRABD2A, TRAK1, TRANK1, TRDMT1, TRIM14, TRIM21, TRIM22, TRIM36, TRIM38, TRIM5, TRIM50, TRIM51, TRIM9, TRIO, TRIOBP, TRIP10, TRNP1, TRPC3, TRPV2, TSBP1, TSLIG3B, TSLP, TSPAN2, TSPAN32, TSPAN7, TSPAN8, TSPAN9, TTC27, TTC28, TTC32, TTC7B, TTL, TTLL6, TUBB2A, TUBB6, TUBGCP3, TVP23C-CDRT4, TWSG1, TYMS, UACA, UBA6, UBA7, UBALD2, UBE2E1, UBE2E3, UBLCP1, UCN, UCN2, UNC5D, UNC80, UPB1, UPP1, USB1, USH2A, USP14, USP47, USP9X, UTP25, UTS2B, UTY, VANGL2, VAX1, VCL, VEGFC, VGLL2, VGLL3, VIM, VIT, VNN1, VPS35L, VSIR, VSNL1, VSTM2L, VSTM4, WDFY1, WDFY3, WDR13, WDR19, WDR27, WDR35, WDR45, WLS, WNK3, WNT3, WNT5B, WTAP, XAF1, XCL1, XDH, XKR4, XKR8, YAE1, YPEL5, ZBED11, ZBTB18, ZBTB20, ZC3H12B, ZCCHC18, ZCCHC24, ZCWPW2, ZDBF2, ZDHHC14, ZDHHC2, ZDHHC8, ZEB1, ZEB2, ZFHX3, ZFP2, ZFP28, ZFP82, ZKSCAN7, ZNF215, ZNF319, ZNF334, ZNF358, ZNF391, ZNF423, ZNF488, ZNF501, ZNF502, ZNF569, ZNF599, ZNF660, ZNF677, ZNF697, ZNF699, ZNF706, ZNF775, ZNF792, ZNF850, ZNF880, ZSCAN12, ZSCAN20, ZSCAN23, ZYX

Column: FEB4-10-1056-s002.xlsx-Table_S6-Unnamed_5
Genes (6): AR, ERBB2, ESR1, ESR2, MKI67, PGR

Column: FEB4-10-1056-s002.xlsx-Table_S10-Unnamed_5
Genes (22): CDH1, CDH11, CDH2, CLDN3, CLDN7, CRB3, DSC3, DSG2, DSP, EPCAM, OCLN, SDC1, SDC4, SNAI1, SNAI2, TJP2, TJP3, TWIST1, TWIST2, VIM, ZEB1, ZEB2
